Paper: PMC3281993
Source: Rummagene, which extracts columns of genes from supplementary tables. Genes are given as human symbols even where the study used another organism, and not in the table's order.

Column: mmc2.xls-Table_S4A-Gene_name
Caption: present in 87T and 53T but not in either of the normal devil genomes (**Table S4**)  Table S4. Variation Involving Genes in DFTD, Related to Figure 4
Genes (249): ABCA8, ABHD16B, ACP6, ADAM21, ADAMTS7, ADGRA2, ADRA1A, AHSG, AKNA, ALDH3A1, AMMECR1, ANK1, ANK3, ANKRD62, ANKS1B, ANO1, ANXA13, AP2A1, APAF1, APOA4, ARVCF, ATG16L2, ATG2B, ATP10A, ATP13A5, BEND3, BMS1, BRCC3, C2CD3, C8A, C8orf76, CACNA1H, CACTIN, CAD, CARNS1, CATSPERG, CCDC167, CD33, CD40, CDV3, CEACAM1, CENPF, CENPM, CERT1, CHAF1A, CHRNB2, CIMIP2C, CNTF, CNTNAP5, COL1A1, CRB2, CRCP, CTSA, CTU2, DBNL, DBX2, DCC, DDX21, DFFB, DIP2B, DLC1, DLST, DRD3, DSPP, DZIP1, ECEL1, EIF2B5, EIF3A, ENTREP1, EPCIP, FAAH, FAAP20, FAM186A, FANCD2, FDPS, FER1L6, FN1, FNDC3B, FNDC4, FRAS1, GALNS, GAPDH, GBP1, GCAT, GDAP1, GLIPR1, GPR83, GRN, HCST, HEATR3, HES5, HFM1, HNRNPA2B1, HNRNPK, IFNAR2, IGFL3, IGSF1, IMP4, IRX6, ITGA2B, JAKMIP3, JPH2, KCNMA1, KIF2A, KIFBP, LATS1, LCN1, LSM1, MAP3K5, MARCO, MCM3AP, MEI1, MFRP, MFSD2A, MICALL2, MMAB, MPST, MTCL1, MUC12, MVK, NAB1, NBN, NFKBID, NOXO1, NUCLEOLIN, OLFM4, OR10D3, OR10Q1, OR13D1, OR13H1, OR2A42, OR2AG1, OR51A7, OR51F2, OR51G2, OR51I2, OR52B4, OR52D1, OR52E4, OR52H1, OR52J3, OR52M1, OR52N4, OR56B1, OR5B2, OR5W2, OR6A2, OR6B2, OSGIN2, PAN2, PARP12, PARP9, PCDH9, PER3, PEX16, PIEZO2, PLB1, PLCG1, PLET1, PLOD3, POLM, POLR1A, PRR5L, PTGR3, PTPN2, PTPRE, PTPRJ, PTPRS, PTX3, RAB11FIP1, RAPGEF5, RBL1, RBM25, RET, RGS3, RIDA, RIPOR2, ROPN1L, RPGRIP1L, RPLP2, RPS3A, RRP12, RTN1, RYR3, SCARB1, SCD, SCIN, SH3KBP1, SHLD1, SHOC1, SIGLEC10, SLC12A5, SLC25A6, SLC26A7, SLC28A1, SLC2A7, SLC30A10, SLC39A13, SLC9A5, SMC1A, SMC6, SNX12, SPATC1, STARD3, SUN2, SUPV3L1, SYT13, TASP1, TBC1D31, TBC1D8B, TBXAS1, TCHH, TDRD10, TG, TIAM1, TMEM42, TMEM92, TMPO, TPCN1, TPX2, TRHR, TRIM39, TRIM47, TRIML1, TRPM1, TSPEAR, TTC29, TXNIP, UBQLN3, UCKL1, UGT2B17, USP34, VGF, VN1R1, VN1R4, VPS13D, VPS72, WDR5, WRAP73, WWC3, ZC3H13, ZC3H18, ZNF184, ZNF512B, ZNF527, ZNF551, ZNF786, ZNF845, ZNF93

Column: mmc2.xls-Table_S4B-Gene_name
Caption: present in 87T and 53T but not in either of the normal devil genomes (**Table S4**)  Table S4. Variation Involving Genes in DFTD, Related to Figure 4
Genes (58): ADAM20, CALD1, CASR, CDH19, CYP8B1, DCAF10, DEPTOR, DNAH3, EDIL3, ELMO2, ERICH5, EXOC6B, GDF9, GIMAP6, GPR35, GPRC5B, GRM7, HIVEP1, HRH2, INPP5B, ITGB1BP1, LILRA6, MATCAP2, MCM3, MRGPRX4, MUC17, MUC4, MUC6, OR51B6, OR51Q1, OR52D1, OR52E4, OR5AK2, OR5B12, P2RY13, PCYT1A, PIGO, PLIN4, PRPF3, RBM25, SGK2, SIX4, SLC30A10, SMG6, SON, TCEA1, TLCD3B, TRIM11, TRIM7, TRIML1, TUBE1, UGT1A3, ZC3H11A, ZNF184, ZNF527, ZNF624, ZNF845, ZNF91

Column: mmc2.xls-Table_S4C-Gene_name
Caption: present in 87T and 53T but not in either of the normal devil genomes (**Table S4**)  Table S4. Variation Involving Genes in DFTD, Related to Figure 4
Genes (42): AADACL4, ADAMTS14, ALDOA, C1R, CMA1, COBL, EPHB1, FASTKD2, FSIP2, IGSF1, INTS12, ITGA4, KRTAP10-6, LILRA6, LRRFIP1, LRTM1, MUC17, NAB2, NCLN, NUCB2, NUP42, OR4C12, OR4P4, OR56B1, PARD6G, PRG4, PRR27, RNF157, RPGR, RPN1, SACK1C, SF1, SFMBT2, SH3GLB1, SLC11A1, SLC5A7, TRIO, TRPV3, USH1G, VN1R4, ZNF184, ZNF845

Column: mmc2.xls-Table_S4D-Gene_name
Caption: present in 87T and 53T but not in either of the normal devil genomes (**Table S4**)  Table S4. Variation Involving Genes in DFTD, Related to Figure 4
Genes (19): AHCYL1, ANKRD11, ARHGAP28, CARS2, CASR, CRLF1, CWC22, DNAH3, FASN, FER1L6, GAPDH, IGFL3, LARP4, MFSD11, OR10AG1, OR4P4, OR52H1, PARM1, PDE4D

Column: mmc2.xls-Table_S4E-BREAKPOINT_1
Caption: present in 87T and 53T but not in either of the normal devil genomes (**Table S4**)  Table S4. Variation Involving Genes in DFTD, Related to Figure 4
Genes (98): ABCA12, ADAM2, AKAP13, ALDH1L1, ANO1, ANXA6, ARHGAP26, ARVCF, ASCC2, ATF7, BANK1, BCKDHB, BLTP1, CASTOR1, CDK6, CFAP210, CISD2, CLPP, CNTLN, CRIPT, CUX1, CYP39A1, DERA, DNAJC15, DUSP9, DYNC2H1, EHBP1, EIF3A, ESPN, ESR2, FAM135B, FBXO25, FRAS1, FREM3, GLYR1, GNB4, HGS, HUWE1, IFNAR2, ITGA11, ITGA7, KCNIP4, KLHL42, LHPP, LIMK2, LRRC18, LRRC27, MAP4, MAS1L, MBD1, MSL2, MTRES1, NCKAP5, NEK5, NOD1, NOX4, NPAS2, OPHN1, OSBPL2, PCDH15, PDGFA, PIK3R2, PINX1, PIWIL4, PLCH2, PPA1, PPP3CA, RASA1, RFTN1, RHBDL3, RIPOR3, RPH3A, RPL7A, RRM2B, SETD3, SGCE, SH3KBP1, SIPA1L1, SLC26A11, SMAD2, SMG6, SOCS2, SPEF2, SPTLC1, TAF4B, TCN2, TECRL, TENM1, TFDP2, TFEC, TRIM2, TRIM55, TTC28, TXNDC16, UTRN, WNK1, ZNF18, ZNF516

Column: mmc2.xls-Table_S4E-BREAKPOINT_2
Caption: present in 87T and 53T but not in either of the normal devil genomes (**Table S4**)  Table S4. Variation Involving Genes in DFTD, Related to Figure 4
Genes (25): ABCA12, AKAP13, ANO1, ATF7, CDK6, CUX1, DERA, EIF3A, ESPN, FAM135B, GNB4, KCNIP4, LHPP, LRRC27, MAS1L, NEK5, RFTN1, RIPOR3, SH3KBP1, SLC5A1, TAF4B, TECRL, THAP7, TRIM2, TTC28
